Paper: PMC12022045
Source: Rummagene, which extracts columns of genes from supplementary tables. Genes are given as human symbols even where the study used another organism, and not in the table's order.

Column: 41467_2025_59309_MOESM1_ESM.pdf-79-Unnamed_10
Genes (6): MED14, MED15, MED23, MED27, MED6, MED8

Column: 41467_2025_59309_MOESM1_ESM.pdf-79-Unnamed_11
Genes (8): ICE2, NELFA, NELFCD, NELFE, SUPT5H, SUPT6H, TCEA1, TCERG1
